Paper: PMC7406720
Source: Rummagene, which extracts columns of genes from supplementary tables. Genes are given as human symbols even where the study used another organism, and not in the table's order.

Column: Data_Sheet_1.CSV--name
Caption: RNAs were eventually identified (Figure 5A), including 28 genes, 3 lncRNAs and 2 miRNAs (**Supplementary Table S1**)  Click here for additional data file
Genes (28): ADRA1A, ALDH1A2, ANO5, ANO6, AOX1, ARHGAP20, ATP2B4, CLVS2, DNAJB4, FAM107A, FLNC, GPM6B, IL33, JPH4, LMOD1, MAML2, MAP1A, MBNL2, PCDH9, PDZRN4, PLCL1, PPP1R3C, SERPINB5, SLC43A1, SVIL, SYNM, TSPAN1, ZNF516
